Paper: PMC9407994
Gene lists read by software from the paper's tables and supplementary files (Rummagene). Names were converted to human gene symbols, whatever the organism studied; row order is not kept.

Column: healthcare-10-01406.nxml--Participants_Pseudonyms
Caption: working experience of seven years. The demographic characteristics of study participants are presented in **Table 3**  Demographic characteristics of study participantsp1p2p3p4p5p6p7p8p9p10
Genes (4): EXOSC10, EXOSC2, EXOSC8, EXOSC9
